Paper: PMC5656277
Gene lists read by software from the paper's tables and supplementary files (Rummagene). Names were converted to human gene symbols, whatever the organism studied; row order is not kept.

Column: v1.xml-Table_1-Gene
Genes (30): GJA3, CRYAB, CRYGS, CRYBB1, CRYGB, CRYGD, CRYAA, CHMP4B, LIM2, AGK, CRYBA4, HSF4, CRYBB2, TDRD7, CRYBB3, GJA8, WFS1, CRYBA1, BFSP1, MIP, VIM, GCNT2, MAF, NHS, FYCO1, BFSP2, CRYGC, CRYBA2, PITX3, EPHA2
